Paper: PMC5522272
Gene lists read by software from the paper's tables and supplementary files (Rummagene). Names were converted to human gene symbols, whatever the organism studied; row order is not kept.

Column: oncotarget-08-40643-s002.docx-0-Gene
Caption: were the second most common, accounting for 37.5% (3/8) of the patients.(Figure 3 and **Supplementary Table 1**)
Genes (49): AKT1, APC, ARID1A, BRCA1, BRCA2, BRD4, CDC73, CDK12, CDK6, CREBBP, DICER1, DPYD, EGFR, EPHA2, ERBB2, FANCE, FAT1, FGFR4, FLT3, GATA6, GNA11, HGF, KDM5A, KRAS, MAP2K1, MET, MYCL, NF1, NOTCH1, NSD1, PALB2, PHOX2B, PKD1, PKHD1, PRDM1, PTCH1, RAF1, RET, SDHA, SETD2, SMARCA4, SPRY4, STK11, SUFU, THADA, TOP2A, TP53, WT1, XPC
